Paper: PMC12894926
Gene lists read by software from the paper's tables and supplementary files (Rummagene). Names were converted to human gene symbols, whatever the organism studied; row order is not kept.

Column: 43856_2025_1373_MOESM4_ESM.xlsx-sData_1-Unnamed_5
Genes (17): ABHD16B, ADAMTS8, APOE, CDKN1A, CHRNA3, CNTN3, CRISPLD2, CTAGE1, DAB2IP, ERG, IL6R, LDLR, LIPA, LPA, LRP1, MEPE, SMYD2
